Paper: PMC11643951
Gene lists read by software from the paper's tables and supplementary files (Rummagene). Names were converted to human gene symbols, whatever the organism studied; row order is not kept.

Column: molecules-29-05764.nxml-Table_1-Enzyme; molecules-29-05764.nxml-Table_3-Target_Names
Genes (7): SLC40A1, FTH1, DECR1, GPX4, SOD1, SLC7A11, DHODH
